Paper: PMC4210199
Gene lists read by software from the paper's tables and supplementary files (Rummagene). Names were converted to human gene symbols, whatever the organism studied; row order is not kept.

Column: pone.0110496.s006.docx-0-Gene
Caption: probes were obtained from Sigma-Aldrich. The sequences of primers and probes are listed in **Table S1**  Sequences of the primers and probes for qRT-PCR. (DOCX)  Click here for additional data file
Genes (9): NANOG SOX1 SOX17 SOX2 LIN28A GATA6 CDH5 PAX6 FOXF1
